Gene lists read by software from the paper's tables and supplementary files (Rummagene). Names were converted to human gene symbols, whatever the organism studied; row order is not kept.

Genes (7): ACAA1 B3GAT3 BTN3A3 ITIH1 PSMB4 SERPING1 TIMP4
Column: 41398_2025_Article_3279.nxml-Table_1-Protein; 41398_2025_Article_3279.nxml-Table_2-Protein

Paper: PMC11842700
